Paper: PMC5539301 (part 3 of 5)
Source: Rummagene, which extracts columns of genes from supplementary tables. Genes are given as human symbols even where the study used another organism, and not in the table's order.

Column: 41598_2017_7481_MOESM5_ESM.xlsx-Breast_Cancers-Splicing_mutations_in_Breast_Cancers_PMID_22722201
Caption: whether our networks capture reported mutations from genome-wide studies in ovarian37, breast38, 39, and pancreatic**4**  Supplementary Dataset 4
Genes (153): AADAC, ABCA12, ABCB1, ABRACL, ACSS1, AFP, AKR1C1, ALDH1A3, ALX1, AMBN, APOBEC3F, AQP2, ASCC3, ATM, ATP1A3, BARD1, BLOC1S5, BRCA1, C1orf50, C8orf76, CACNA1C, CADM3, CAPN9, CAPZA1, CATSPER1, CC2D1A, CCDC170, CCDC171, CD19, CDH13, CDHR4, CDK10, CLEC2A, COL14A1, COL15A1, COL5A3, COPB1, CPT1B, CSMD1, CTNNBL1, CYFIP2, CYP2C9, DAO, DCC, DDX1, DNAAF1, DNAH6, DNAH9, DOCK1, DOCK2, DOCK3, EFNA3, EIF2AK2, FANCA, FAT3, FBH1, FDX2, FFAR4, GAS6, GATA3, GBGT1, GMPR, GRID2, GRXCR1, GTF2IRD1, HBE1, HDAC9, HYDIN, IGF1R, IGF2BP2, INHBB, ITCH, ITGB7, KCNAB3, KMT2C, LCP2, LENG8, LMO4, LOXHD1, LY6G6F, LY6K, MACROD2, MAP3K1, MMP12, MTRR, MTSS2, MYH9, NAA16, NECAB1, NEXN, NF1, NOL7, NRG2, NRXN3, OSBPL6, OXR1, PAFAH1B3, PALLD, PHKA1, PI15, PLEKHA1, PLXNA3, PMEL, PMM2, POLE, POMT2, PPFIA4, PPM1N, PPP4R4, PREX1, PRKAG2, PTPRN, RABGEF1, RBM26, RGS10, RICTOR, RMDN3, RNASEL, ROBO1, RPGRIP1, S100A7, SBSPON, SCAPER, SCN8A, SCN9A, SDK1, SLC47A2, SMTNL2, SP140, SPATS2, SPTB, STAB2, STK33, STPG4, SUPT16H, TG, TMEM184C, TMEM94, TMPRSS6, TMTC3, TP53, TRMT2B, TRPM8, TTC39C, UBE2Z, UBQLN1, UBTF, USP24, USP48, VIPAS39, ZNF138, ZNF440, ZNF626

Column: 41598_2017_7481_MOESM5_ESM.xlsx-Breast_Cancers-Frame_shift_deletions_in_Breast_Cancers_PMID_22722201
Caption: whether our networks capture reported mutations from genome-wide studies in ovarian37, breast38, 39, and pancreatic**4**  Supplementary Dataset 4
Genes (144): ACAP1, ACER1, ADARB2, ADGRG7, ADNP, AHCTF1, AIMP1, AKAP11, ANKRD18A, AP1AR, ARHGAP35, ARHGEF11, ARID1B, B3GALNT1, CATSPERT, CCNH, CDH1, CDH9, CDKN1B, CEP78, CHMP7, CLASP2, CLUL1, CP, CPNE8, CPT1A, CR2, CSDE1, CTBP2, CTCF, DAAM1, DBNDD2, DBNL, DDHD1, DDX5, DEFB118, DHX32, DMRT3, DNAAF5, DNAH17, DOCK9, EFCAB5, EFHC1, EIF5, ELF3, EPHB1, EXO1, F8, FHOD1, FIRRM, FLRT2, FRY, GARNL3, GATA3, GLE1, GLI3, GNL3, GPC6, GPLD1, GRIK3, HBS1L, HEATR4, HERC1, HIVEP2, IER3, ITPR1, KDM3A, KDM5A, KMT2C, KNDC1, KY, LRIG1, LRRCC1, LTF, MAP2K4, MAP3K1, MAP3K19, MASTL, MBD5, MOGAT1, MUC2, MYB, MYO15B, NAV3, NBEAL1, NF1, NIT1, NLRP9, NMT2, NTMT1, NUFIP1, OBI1, OC90, ODF1, OR2D2, OTOF, PARD3, PAXBP1, PCF11, PCNX3, PHKA2, PPIF, PPP2R5D, PRRC2B, PTEN, RABGAP1L, RB1, RFX1, ROCK1, ROS1, RTTN, SCAF8, SDC4, SEMA4D, SFI1, SHOC2, SLC39A2, SORBS1, SP3, SP4, SPDYE4, SPEN, ST7, STOX1, TLE3, TLN2, TMEM209, TNXB, TOPBP1, TP53, TSGA10, TSKS, TTLL13, TUBAL3, TXLNG, TYRP1, UBA5, UNC13C, WLS, XBP1, ZMIZ2, ZNF544, ZNF98, ZUP1

Column: 41598_2017_7481_MOESM5_ESM.xlsx-Breast_Cancers-Frame_shift_insertions_in_Breast_Cancers_PMID_22722201
Caption: whether our networks capture reported mutations from genome-wide studies in ovarian37, breast38, 39, and pancreatic**4**  Supplementary Dataset 4
Genes (46): ANKRD12, AP2A2, ATAD2, ATP1A4, BCL9, CEP170, CTTNBP2, DCAF6, DTNA, EVI2B, GATA3, H2AC6, HK1, HNRNPC, ICOS, IL32, JADE2, KMT2C, MAP3K1, MAP3K13, MAST2, MMADHC, NCOR1, NCOR2, OR7C1, PDE10A, PDS5B, PFKFB3, PPIAL4G, PRDM15, PTCD3, PTRH1, RANBP6, RPN1, SLC11A2, SNAP29, STK11, SULT6B1, SYCP2, TAF7L, TBX3, TRANK1, TTN, WARS1, XRCC2, ZNF292

Column: 41598_2017_7481_MOESM5_ESM.xlsx-Breast_Cancers-Frame_shift_insertion-deletions_in_Breast_Cancers_PMID_22722201
Caption: whether our networks capture reported mutations from genome-wide studies in ovarian37, breast38, 39, and pancreatic**4**  Supplementary Dataset 4
Genes (6): ARID1A, NPY5R, RAD51AP2, RETSAT, TRIM13, XPO4

Column: 41598_2017_7481_MOESM5_ESM.xlsx-Breast_Cancers-In_frame_deletions_in_Breast_Cancers_PMID_22722201
Caption: whether our networks capture reported mutations from genome-wide studies in ovarian37, breast38, 39, and pancreatic**4**  Supplementary Dataset 4
Genes (42): ADSL, ARID1B, CALB1, CHD1, CIT, CIZ1, CSMD1, DAPK3, DENND11, DGAT1, DNAJB1, ERBB2, FANCB, HNRNPU, MAGEB6, MAMLD1, MAP2K4, MAP3K13, PCLO, PIK3CA, PIP4P2, PMAIP1, POM121, PRKDC, PRSS8, PSMD2, RESF1, RRBP1, SEC16A, SEC24B, SETD5, SLC39A7, SMC1A, TBX3, TMEM260, TMEM63A, TP53, TTN, TXNIP, VAMP5, WDR76, ZNF669

Column: 41598_2017_7481_MOESM5_ESM.xlsx-Breast_Cancers-Nonsense_mutations_in_Breast_Cancers_PMID_22722201
Caption: whether our networks capture reported mutations from genome-wide studies in ovarian37, breast38, 39, and pancreatic**4**  Supplementary Dataset 4
Genes (390): ABCG2, ABRAXAS2, ACAD10, ACOT11, ACTR2, ADAM20, ADAM23, ADAMTS17, AHR, AKAP13, AKR1B10, ALPL, ANK2, ANKAR, ANKRD17, AP4M1, APC, APLP1, APOBEC3D, APOBEC4, ARHGEF12, ARHGEF25, ARID1A, ARID1B, ARID2, ARID5B, ASPN, ASXL1, ASXL2, ATAD2B, ATP5F1A, ATR, AWAT1, BAIAP2, BAP1, BCOR, BLMH, BRD10, BRD8, C1RL, C2CD5, C8orf34, CALR3, CAMSAP2, CAPN11, CASP8, CBFB, CCAR1, CCDC136, CCDC14, CCDC185, CCDC7, CCSAP, CCSER1, CD46, CD53, CDC42BPA, CDCA7L, CDH1, CDK12, CEACAM7, CEMIP, CENPC, CEP128, CFAP100, CFHR4, CHD1, CLDN8, CLEC3A, CLGN, CLSPN, CLYBL, CMTR1, CNTN4, COG8, COL12A1, COL15A1, COL19A1, COL4A6, COPB2, CP, CPLANE1, CPT1C, CR1, CRB2, CROT, CSPP1, CTNND1, CUL1, CXorf58, DAB2, DARS2, DCC, DDX3X, DKC1, DMP1, DNAH11, DNAI7, DNAJC11, DNAJC13, DNAJC14, DNAJC6, DNTT, DSG2, DST, E2F4, EIF4B, ELAPOR1, ENAH, EPAS1, EPHA2, EPS8L1, ERBB4, EWSR1, EXOC4, EXOC6B, FAM171B, FAM193A, FBXO17, FERMT2, FGA, FKBP15, FRAS1, FSCB, FSIP2, FUBP3, FUNDC1, FYB2, GGNBP2, GIMAP8, GMEB2, GP2, GPR50, GRHL2, GRM1, GTF2I, H2BC14, H3C4, HACL2, HECTD4, HEPACAM2, HIBCH, HIRA, HLA-E, HMCN1, HOGA1, HYDIN, IARS1, IFIT1, IGF2BP3, IKZF3, IL12RB2, IL16, IL2RB, IL7R, ITGA10, ITGB3, JAKMIP2, JCAD, KIF18B, KIF3B, KIF5C, KIFC3, KMT2C, KRT38, L1CAM, LAMA2, LAMB4, LAMC1, LARP4, LETM2, LIMS1, LMO7, LRBA, LRRC43, LRRC7, LRRK2, LYST, MAN1A1, MAP2K4, MAP4K1, MATN2, MDC1, METTL25B, MIPEP, MKLN1, MORN2, MRC1, MRPL39, MRTFB, MSH3, MSH5, MTHFR, MTRF1, MUC16, MUC6, MYB, MYH1, MYO15A, MYO6, MYO7B, MYOM3, MYPN, NBAS, NCOA4, NCOR1, NEB, NFATC3, NFE2, NFE2L3, NHSL2, NIPBL, NIT1, NOA1, NRP2, NUP160, NUP210L, ODAM, OMD, OR10K1, OR2M7, OR4A15, OR4C12, OR51D1, OR5AP2, OR5D3, OR7G1, OR9K2, OTOG, P2RX7, P4HTM, PAG1, PAPPA, PARD6B, PCDHB13, PDZD2, PEX2, PGBD2, PHF20, PHF23, PIGS, PIM2, PLPP1, POLR1B, POTEA, POU6F2, PPM1H, PPP3CC, PREX2, PRKCA, PRKCD, PRKCQ, PRPH2, PRRC2B, PRRC2C, PRSS2, PRTG, PTEN, PTGS2, PTPRM, PTX4, PWWP3B, RAB31, RABGAP1, RAD23B, RAPGEF5, RBM27, RC3H2, REC8, RFT1, RFWD3, RIF1, ROBO1, RRP12, RTN4, RWDD1, RYR2, S1PR1, SACS, SAMD3, SANBR, SBNO1, SBNO2, SCGB2A1, SELP, SERPINA4, SESTD1, SETD1A, SETD2, SI, SLC12A2, SLC22A25, SLC22A3, SLC26A9, SLC39A12, SLC5A5, SLC6A11, SLC9D1, SMAD4, SMARCD1, SMC6, SMG8, SNCAIP, SNRNP35, SNX11, SNX8, SPANXN2, SPG11, SPICE1, SPOPL, ST3GAL6, STAB2, STAC3, STAG2, STOX2, STRADB, STRN4, SULT2A1, SUMF1, SYNC, SYNE1, SYNGR4, TAF1, TAF3, TBC1D30, TEKT1, TERB2, TERF2, TEX10, TG, TIAM1, TIMD4, TLN1, TM9SF1, TMED6, TMEFF1, TMEM131, TMEM131L, TMEM202, TMEM68, TNXB, TOR1AIP1, TP53, TRABD2A, TRAF3IP3, TRIM41, TRIP13, TRMT11, TRMT5, TTLL5, TTN, TUBGCP6, TUT4, UBA1, UBAP2L, UBE2E3, UBE3B, UGT3A2, ULBP2, UNC5C, UNC80, UQCC1, URB2, USP24, USP28, VAV3, VIL1, VIM, WAPL, WASF3, WASHC5, WFDC9, WNT5A, ZFP36L1, ZFP62, ZKSCAN5, ZNF19, ZNF354B, ZNF398, ZNF473, ZNF534, ZNF560, ZNF569, ZNF594, ZNF689, ZNF804B, ZNF831, ZNF92, ZSCAN20, ZSCAN32

Column: 41598_2017_7481_MOESM5_ESM.xlsx-Breast_Cancers-Silent_mutations_in_Breast_Cancers_PMID_22722201
Caption: whether our networks capture reported mutations from genome-wide studies in ovarian37, breast38, 39, and pancreatic**4**  Supplementary Dataset 4
Genes (1448): A4GNT, AARS1, AASS, ABCA1, ABCA13, ABCA3, ABCA5, ABCA7, ABCA8, ABCB4, ABCB5, ABCC12, ABCC2, ABCC5, ABCC9, ABHD14A, ABHD18, ABHD2, ABLIM1, ABLIM2, ACACA, ACCS, ACER1, ACOX2, ACOX3, ACP3, ACSL6, ACSM2A, ACSM4, ACTL7A, ACTL9, ACVRL1, ADAD1, ADAMDEC1, ADAMTS12, ADAMTS18, ADAMTS20, ADAMTS6, ADAMTS7, ADAP2, ADAT1, ADCK1, ADCY3, ADGRG2, ADGRG4, ADGRG5, ADGRV1, ADI1, ADORA2A, ADPRM, AFAP1, AFDN, AFMID, AGAP2, AGO1, AHCTF1, AHNAK, AHNAK2, AIFM3, AIPL1, AKAP4, AKR1E2, ALDH1A2, ALDH8A1, ALG8, ALK, ALPG, ALS2CL, AMBP, AMBRA1, AMER1, AMHR2, AMZ1, ANAPC2, ANAPC5, ANGPT1, ANGPTL2, ANK2, ANK3, ANKDD1A, ANKRD1, ANKRD35, ANKRD61, ANKRD7, AP4B1, APMAP, APOBEC3F, ARAP2, ARAP3, ARFGAP2, ARFGEF2, ARHGAP19, ARHGAP24, ARHGAP31, ARHGAP40, ARHGAP5, ARHGDIG, ARHGEF11, ARHGEF2, ARID4B, ARMC6, ARMC8, ARSH, ART3, ART5, ASB7, ASCL4, ASIC2, ASIC5, ASNSD1, ASPA, ASPSCR1, ASTN1, ATF1, ATG16L1, ATG2B, ATG3, ATG4D, ATM, ATP11B, ATP13A3, ATP13A4, ATP1A1, ATP2B3, ATP4A, ATP5F1A, ATP7B, ATPAF2, ATXN1, AUNIP, AUTS2, B3GALNT2, B4GALT4, BABAM2, BAIAP2L1, BAZ1B, BAZ2A, BAZ2B, BCAR1, BDP1, BEND2, BEST1, BFSP2, BICC1, BICD1, BICRA, BMAL1, BMP15, BMP2K, BMP3, BMP6, BMPR1B, BNIP5, BRAT1, BRCA1, BRD10, BRME1, BRMS1L, BRWD1, BTBD3, BTLA, BTN2A1, C10orf71, C10orf90, C12orf56, C14orf39, C17orf67, C17orf78, C1QTNF6, C22orf42, C3, C4A, C4BPA, C6orf163, CABCOCO1, CABS1, CACHD1, CACNA1C, CACNA1G, CACNB4, CALD1, CALHM5, CAMSAP1, CAMTA1, CAND2, CAPN1, CAPN15, CAPN2, CARD6, CARM1, CARMIL2, CASP10, CASP14, CASQ1, CATSPER1, CCDC110, CCDC14, CCDC169, CCDC186, CCDC80, CCHCR1, CCL3, CCNF, CCNI, CCNJ, CCP110, CCR8, CCT8L2, CD2, CD36, CDC14A, CDC50A, CDH10, CDH17, CDH26, CDH4, CDH7, CDH9, CDHR3, CDK12, CDKN3, CELA3B, CELF4, CEMIP, CEP104, CEP128, CEP152, CEP170B, CEP85L, CES1, CES3, CFAP44, CFAP61, CFAP74, CFHR1, CFHR5, CGN, CHD1, CHD4, CHD6, CHD7, CHL1, CHMP2B, CHN1, CHRD, CHST12, CHST2, CHTF8, CIMIP2C, CIMIP5, CKAP4, CLASP1, CLBA1, CLCN7, CLDN16, CLDN19, CLK1, CLK3, CLOCK, CLP1, CLPTM1L, CLTCL1, CMTM8, CMYA5, CNBD2, CNGB1, CNGB3, CNKSR2, CNNM3, CNOT1, CNTF, CNTLN, CNTN3, CNTNAP2, CNTNAP4, CNTNAP5, COASY, COG6, COG8, COL14A1, COL15A1, COL16A1, COL1A1, COL20A1, COL24A1, COL25A1, COL3A1, COL6A1, COL6A2, COPG1, COQ8B, CORO6, CORT, CPLANE1, CPQ, CPSF7, CPXCR1, CRB2, CREB3L1, CREBBP, CRNKL1, CRTAC1, CRY1, CRYBB1, CSMD2, CSMD3, CSPG4, CTC1, CTDSP2, CUBN, CUL1, CUL4A, CUX2, CXorf66, CYP2D6, CYP3A7, CYP7A1, CYP8B1, CYTH4, CYTIP, DARS2, DBR1, DCDC2, DCHS2, DDX19A, DDX39A, DDX49, DDX6, DENND2C, DENND5A, DGKA, DGKQ, DHX29, DIP2C, DLAT, DLC1, DLL1, DLST, DMAP1, DMBT1, DMD, DMKN, DMRT3, DMXL2, DNAH11, DNAH14, DNAH2, DNAH3, DNAH6, DNAH7, DNAH8, DNAH9, DNM1, DNM3, DNMT1, DOCK3, DOCK4, DOCK7, DOK5, DOT1L, DRG1, DSE, DSP, DUSP29, DVL2, DYM, DYNC1I1, DYNC2H1, DYNC2I1, EDC4, EFCAB5, EFCAB9, EFHC2, EFNA1, EFR3B, EHBP1, EHD3, EIF4E1B, EIF4G2, ELANE, ELK3, ELOA, EMB, ENAM, ENG, ENOX2, ENPP3, ENPP6, ENTREP1, ENTREP3, EOGT, EPB41, EPB41L4B, EPB41L5, EPG5, EPGN, EPHA2, EPX, EPYC, ERBIN, ERCC6, ERLIN2, ERMARD, EVA1C, EXD3, EYA2, EYS, F2RL1, FAAP100, FABP2, FABP9, FAHD2A, FAM107A, FAM135B, FAM13A, FAM149B1, FAM174A, FAM193A, FAM199X, FAM241B, FAM47A, FANCD2, FANCG, FAT2, FAT4, FBH1, FBLN5, FBXL20, FBXO4, FEM1A, FER, FER1L6, FFAR2, FGF14, FGF16, FGFR2, FHDC1, FHOD1, FLNB, FLT3, FLT4, FMO4, FNBP1, FNDC3B, FOLR2, FOSL1, FOXG1, FOXO4, FOXRED1, FOXRED2, FREM1, FREM2, FRMD3, FRMD7, FRS2, FSAF1, FSD1L, FTMT, FYB2, FZD4, GAB3, GABARAP, GABBR2, GABRA4, GALNT17, GALNT2, GARIN3, GATA1, GBA1, GBE1, GBGT1, GCFC2, GCNT1, GDF2, GDF3, GDF7, GGT5, GIGYF2, GIMAP4, GIMAP8, GJA9, GJB4, GLI2, GLI3, GLMP, GLP1R, GLRA2, GLRX2, GNAO1, GOLGA1, GOLGA6B, GOLGA6L2, GON4L, GORASP2, GPAA1, GPNMB, GPR137C, GPR141, GPR34, GPR35, GPR50, GPR84, GPX6, GRB2, GREB1, GREB1L, GRID1, GRIK1, GRIPAP1, GRK4, GRM4, GRM6, GTF3C3, GTPBP2, GTPBP3, GUCY1A2, H1-3, H2AC12, H2AC20, H2BC18, H2BC9, HADHA, HAS1, HAUS4, HCAR1, HCFC1, HCN1, HCN4, HDAC1, HDAC11, HDDC3, HEATR1, HECTD4, HEMGN, HEXD, HIPK2, HIVEP2, HIVEP3, HJURP, HK2, HLA-DOA, HMCN1, HMCN2, HMGCLL1, HNF1B, HNRNPF, HNRNPH2, HNRNPLL, HNRNPUL2, HOXB7, HOXB9, HOXC11, HOXD3, HPCAL4, HPS1, HPS3, HRNR, HS3ST1, HSD17B3, HSPA1L, HSPA4, HSPA9, HSPG2, HTR1B, HUWE1, HYCC1, HYDIN, HYKK, IDH3G, IDS, IFNB1, IFNL3, IGF1R, IKBKE, IL11RA, IL12RB2, IL13RA2, IL17F, IL18R1, ILF3, INHBA, INHBC, INPP5D, INSL6, INSYN1, INTS5, INTS6, IP6K1, IPPK, IQCB1, IQGAP2, IQSEC1, IRF5, IRS1, ISX, ISYNA1, ITGA4, ITGB5, ITGB6, ITGB8, ITIH5, ITIH6, ITPR3, ITPRID1, JAG1, JAKMIP1, JAKMIP2, JAM3, JPH3, KAT7, KBTBD4, KCNA5, KCNAB1, KCNC1, KCNF1, KCNG1, KCNH1, KCNH3, KCNK1, KCNMA1, KCNMB3, KCNV2, KDELR1, KDM1B, KDM2B, KERA, KIAA1549, KIAA1549L, KIAA1671, KIDINS220, KIF14, KIF24, KIF3B, KIF4B, KIRREL1, KLC2, KLC3, KLF13, KLF17, KLHL11, KLHL12, KLHL26, KLHL42, KPNA5, KPNA7, KPTN, KRT6A, KRT77, KRTAP5-7, KRTDAP, KSR1, KTN1, L1CAM, LAMA2, LAMB3, LAMC1, LARS1, LCN1, LCN9, LCT, LDB2, LDB3, LEMD1, LHCGR, LHX1, LIFR, LIG1, LILRB4, LIMK2, LIPE, LMNTD2, LMTK2, LMTK3, LOXHD1, LPA, LPIN3, LPXN, LRCH4, LRIG1, LRP1B, LRP4, LRP5, LRP6, LRPPRC, LRRC19, LRRC3C, LRRC4C, LRRC53, LRRC63, LRRC7, LRRFIP1, LRRIQ3, LRRK2, LRRTM1, LRRTM2, LRTM2, LSG1, LSR, LTBP4, LYST, MAGEA4, MAGEB10, MAGEC2, MAGI2, MAN2A1, MANSC1, MAP2, MAP2K7, MAP3K12, MAP3K4, MAP3K9, MARCKSL1, MARS2, MAST2, MATR3, MAU2, MBD4, MBTPS1, MCF2, MCTP2, MDN1, MDP1, ME1, MED12L, MED24, MEGF8, MEN1, MFN2, MGAM, MGME1, MICA, MICALL2, MIGA1, MIPOL1, MKS1, MLPH, MON1A, MON2, MORC1, MORN3, MPP4, MPPED2, MRI1, MRNIP, MROH2A, MRPL12, MRPL41, MRRF, MSI1, MSTO1, MT2A, MTHFR, MTMR14, MTMR4, MTMR8, MTPAP, MTREX, MTRR, MTURN, MUC12, MUC15, MUC16, MUC19, MUC3B, MUC5B, MYBPC3, MYCBP2, MYH1, MYH2, MYH7, MYH7B, MYNN, MYO18A, MYO1B, MYO1C, MYO3B, MYOCD, MYOM3, MYRF, MYT1L, NAA11, NANOS3, NAP1L2, NAPSA, NAV1, NBEAL1, NBPF20, NCAPD3, NCAPG2, NCBP1, NCKAP5, NCKAP5L, NCOA7, NDC80, NDST3, NDUFS1, NEB, NEDD1, NEK1, NEK11, NEK8, NELL1, NELL2, NEO1, NET1, NETO1, NEUROD6, NFATC2, NHLH1, NHLRC1, NIPSNAP3B, NIT1, NKD2, NKTR, NKX2-5, NLGN1, NLRP14, NLRP6, NMUR1, NOL4, NOLC1, NOP2, NOP58, NOS1, NOS1AP, NOS3, NOTCH2, NPC2, NPEPPS, NPHP4, NPR2, NPTN, NR1H4, NRDE2, NRXN2, NSD1, NTN3, NTN4, NUAK1, NUP153, NUP160, NUP210L, NUP214, NUP98, NUPR1, NWD1, NXPE3, NXPE4, OAS2, OAZ2, OBSCN, ODAD2, ODAD4, OMA1, ONECUT2, OR10D3, OR14K1, OR1L3, OR1N2, OR2A12, OR2T33, OR2V2, OR4A15, OR4A5, OR4B1, OR4C3, OR4C6, OR4K14, OR4Q3, OR51B4, OR52K2, OR5H2, OR5L2, OR6A2, OR6C68, OR6V1, OR7D4, OR7G3, OR8H2, OR8I2, OR8J1, OR9G9, OR9K2, ORAI1, ORMDL1, OSCP1, OSM, OTC, OTOF, OTOP1, OTULIN, P2RY14, P4HA3, P4HTM, PALB2, PAPOLG, PARD6B, PARP14, PATZ1, PAX5, PAXIP1, PCARE, PCCB, PCDH1, PCDH10, PCDH11X, PCDH17, PCDH7, PCDHA1, PCDHA10, PCDHA13, PCDHAC1, PCDHB11, PCDHB4, PCDHGA12, PCLO, PCSK2, PCYT1B, PDE10A, PDE1C, PDE4D, PDE6A, PDE6C, PDE8B, PDGFB, PDIA5, PDLIM3, PDS5B, PDZD11, PDZRN4, PEAR1, PER2, PFKM, PFN4, PGGHG, PHACTR2, PHF23, PHF3, PHKA2, PHLDB2, PHLPP1, PHOSPHO2, PHTF2, PIGC, PIGF, PIGU, PIGW, PIGZ, PIH1D1, PIK3CA, PIP4K2C, PITPNM2, PIWIL3, PIWIL4, PKHD1L1, PKP1, PLA2G4E, PLA2G4F, PLAAT2, PLCG2, PLD1, PLD2, PLEK2, PLEKHF1, PLEKHG1, PLEKHG2, PLEKHH1, PLEKHM1, PLOD2, PLPP1, PLS3, PLXNA1, PLXNC1, PNKD, PNMA5, PNPLA2, PNPLA8, PODN, POLD3, POLE, POLQ, POLR1A, POLR2A, POLR3B, POP1, PORCN, POU2AF1, POU3F4, PPL, PPP1R13L, PPP1R15B, PPP2R1A, PPP2R3A, PPP6R2, PPP6R3, PRAMEF10, PRDM15, PREX1, PRICKLE2, PRKACB, PRKCB, PRMT5, PROM1, PRPF39, PRPF4, PRPF8, PRR14, PRRC2A, PRSS23, PSG8, PSMC2, PSME3, PSME4, PTBP1, PTCD2, PTCD3, PTCH1, PTGER4, PTGFR, PTK2B, PTPN12, PTPN13, PTPN14, PTPRB, PTPRF, PTPRG, PTPRU, PUDP, PUM3, PUS7L, PWP1, PXDN, QSER1, RAB3A, RAB3GAP1, RABGAP1L, RAD50, RALGPS2, RANBP2, RANBP6, RAPGEFL1, RARRES1, RASGRF1, RB1CC1, RBCK1, RBL2, RBM15, RBM44, RBM7, RBMS3, RBMXL2, RBPMS2, RCSD1, RELN, RETSAT, RFT1, RFXANK, RGPD4, RGS9, RHO, RHPN2, RIMBP3, RLF, RND1, RNF123, RNF141, RNF17, RNF213, RNF31, RNF34, ROCK2, ROS1, RP1, RPA1, RPS6KA3, RPS9, RRN3, RSL1D1, RSPO1, RSRC2, RTL3, RUNX1, RXYLT1, RYR2, RYR3, SAFB, SALL1, SAMD4A, SAP30L, SAR1A, SASH1, SASH3, SCAF8, SCARB2, SCGN, SCML2, SCN1A, SCN1B, SCN2A, SCN9A, SCNM1, SCP2D1, SCRT1, SDK1, SEMA3A, SEMA4B, SEMA7A, SENP7, SEPTIN10, SEPTIN14, SERPINC1, SETD3, SETDB1, SETX, SEZ6L, SGSM1, SHKBP1, SHOX2, SHROOM4, SIGLEC1, SIM2, SIPA1L2, SIX1, SIX6, SLC11A2, SLC12A2, SLC12A4, SLC12A9, SLC16A1, SLC17A4, SLC18B1, SLC19A2, SLC24A1, SLC25A19, SLC25A51, SLC26A6, SLC27A2, SLC27A6, SLC2A12, SLC35F4, SLC38A1, SLC39A6, SLC44A2, SLC4A2, SLC52A1, SLC68A1, SLC6A6, SLC7A4, SLFN12L, SLFN13, SMC1A, SMG1, SMG6, SMOC2, SMPD4, SMYD1, SMYD4, SNAP91, SNAPC2, SNX25, SNX31, SORCS1, SOX5, SPAG5, SPATA31A6, SPEF2, SPG11, SPICE1, SPOCK1, SPTBN1, SPTBN2, SPTBN4, SPTLC1, SPTLC3, SREBF2, SRGAP1, SRGAP2, SRP54, SRPRB, SRRM1, SRRM2, SRSF3, SSTR1, STARD9, STAT5B, STAU1, STIM2, STK10, STMN1, STRN, STXBP4, SULT1C2, SUN1, SUSD2, SUSD3, SV2C, SVOP, SYCP2, SYCP2L, SYDE2, SYMPK, SYNCRIP, SYNE1, SYNE2, SYNPO, SYNPO2L, SYP, SYT12, SYT2, SYT8, TAAR2, TAF6, TAF7L, TAGAP, TAGLN3, TAMM41, TANGO2, TAS1R2, TAS2R1, TAS2R39, TASOR2, TBC1D19, TBC1D30, TBC1D31, TBC1D5, TBC1D8B, TBC1D9, TBX19, TCFL5, TCHHL1, TCOF1, TCP10L, TCTN3, TDRD12, TDRKH, TEAD1, TEKT2, TENM4, TENT5B, TEX15, TEX19, TEX261, TFB2M, TFDP3, TG, TGFB3, TGFBI, TGM3, THAP1, THBS3, THNSL2, THOP1, THRA, THUMPD1, TIMM50, TINAGL1, TIPRL, TKFC, TLK1, TLK2, TM2D2, TM9SF1, TMC5, TMC6, TMC7, TMCC2, TMEFF2, TMEM115, TMEM117, TMEM130, TMEM131, TMEM132B, TMEM169, TMEM175, TMEM184C, TMEM35A, TMOD1, TMPRSS7, TMPRSS9, TMTC1, TNC, TNFSF18, TNPO2, TNR, TNRC6C, TNXB, TOPAZ1, TOR1AIP1, TPO, TPP1, TPR, TRAPPC10, TRAPPC9, TREH, TREM2, TREML2, TRIB3, TRIM17, TRIM26, TRIM32, TRIM56, TRIO, TRIT1, TRMU, TRNT1, TRPA1, TRPC3, TRPC4AP, TRPC7, TRPM3, TRPM8, TRPS1, TRRAP, TSC22D1, TSHZ2, TSNAXIP1, TSPAN32, TSPYL6, TTC31, TTI1, TTLL11, TTN, TUBA8, TUBAL3, TUBGCP6, TULP2, TUSC3, TUT1, TWF2, TXLNB, TXNDC5, U2AF1, UBASH3B, UBB, UBE2QL1, UBE4B, UBQLN3, UBR1, UBXN7, UGGT1, UGT1A4, UNC13B, UNC5B, URGCP, USH2A, USP32, USP9X, UTP18, UTP23, UTP25, VAV3, VEGFD, VIRMA, VPS13A, VPS13B, VPS16, VPS35, VRK1, VWA3A, VWA3B, VWDE, VWF, WBP2, WDCP, WDR24, WDR26, WDR33, WDR43, WDR44, WDR45, WDR6, WDR64, WDR7, WDR93, WDSUB1, WFDC6, WIPF1, WIPF2, WIZ, WNK4, WNT4, WNT5A, WRNIP1, WWC2, WWC3, XCR1, XIRP2, XPO1, XPR1, YEATS2, YJEFN3, YTHDC1, ZACN, ZBTB17, ZBTB47, ZC3H12A, ZC3H15, ZC3HAV1L, ZDBF2, ZDHHC13, ZDHHC8, ZEB2, ZFC3H1, ZFHX4, ZFP14, ZFYVE1, ZFYVE16, ZFYVE26, ZMAT2, ZMYND12, ZNF165, ZNF211, ZNF229, ZNF230, ZNF292, ZNF311, ZNF317, ZNF324, ZNF337, ZNF341, ZNF343, ZNF358, ZNF365, ZNF37A, ZNF383, ZNF396, ZNF425, ZNF431, ZNF462, ZNF528, ZNF536, ZNF541, ZNF554, ZNF566, ZNF626, ZNF629, ZNF654, ZNF684, ZNF729, ZNF750, ZNF77, ZNF79, ZNF804A, ZNF804B, ZNF808, ZNF839, ZNF878, ZSCAN5A

Column: 41598_2017_7481_MOESM5_ESM.xlsx-Breast_Cancers-Stop_lost_in_Breast_Cancers_PMID_22722201
Caption: whether our networks capture reported mutations from genome-wide studies in ovarian37, breast38, 39, and pancreatic**4**  Supplementary Dataset 4
Genes (8): BCL9L, CIZ1, ESM1, GFRA2, MAN2C1, METTL2B, PPP1R15A, SON

Column: 41598_2017_7481_MOESM5_ESM.xlsx-Breast_Cancers-Splice_driver_mutations_in_Breast_Cancers_PMID_22722201
Caption: whether our networks capture reported mutations from genome-wide studies in ovarian37, breast38, 39, and pancreatic**4**  Supplementary Dataset 4
Genes (6): BRCA1, GATA3, KMT2C, MAP3K1, NF1, TP53

Column: 41598_2017_7481_MOESM5_ESM.xlsx-Breast_Cancers-Frame_shift_deletion_driver_mutations_in_Breast_Cancers_PMID_22722201
Caption: whether our networks capture reported mutations from genome-wide studies in ovarian37, breast38, 39, and pancreatic**4**  Supplementary Dataset 4
Genes (11): ARID1B, CDH1, CDKN1B, GATA3, KMT2C, MAP2K4, MAP3K1, NF1, PTEN, RB1, TP53

Column: 41598_2017_7481_MOESM5_ESM.xlsx-Breast_Cancers-Frame_shift_insertion_driver_mutations_in_Breast_Cancers_PMID_22722201
Caption: whether our networks capture reported mutations from genome-wide studies in ovarian37, breast38, 39, and pancreatic**4**  Supplementary Dataset 4
Genes (7): GATA3, KMT2C, MAP3K1, MAP3K13, NCOR1, STK11, TBX3

Column: 41598_2017_7481_MOESM5_ESM.xlsx-Breast_Cancers-Homozygous_deletion_driver_mutations_in_Breast_Cancers_PMID_22722201
Caption: whether our networks capture reported mutations from genome-wide studies in ovarian37, breast38, 39, and pancreatic**4**  Supplementary Dataset 4
Genes (8): ARID1B, BRCA2, CDKN2A, MAP2K4, NCOR1, NF1, PTEN, RB1

Column: 41598_2017_7481_MOESM5_ESM.xlsx-Breast_Cancers-In_frame_deletion_driver_mutations_in_Breast_Cancers_PMID_22722201
Caption: whether our networks capture reported mutations from genome-wide studies in ovarian37, breast38, 39, and pancreatic**4**  Supplementary Dataset 4
Genes (5): ARID1B, MAP3K13, PIK3CA, TBX3, TP53

Column: 41598_2017_7481_MOESM5_ESM.xlsx-Breast_Cancers-Missense_driver_mutations_in_Breast_Cancers_PMID_22722201
Caption: whether our networks capture reported mutations from genome-wide studies in ovarian37, breast38, 39, and pancreatic**4**  Supplementary Dataset 4
Genes (8): AKT1, AKT2, KRAS, MAP2K4, PIK3CA, PTEN, SF3B1, TP53

Column: 41598_2017_7481_MOESM5_ESM.xlsx-Breast_Cancers-Nonsense_driver_mutations_in_Breast_Cancers_PMID_22722201
Caption: whether our networks capture reported mutations from genome-wide studies in ovarian37, breast38, 39, and pancreatic**4**  Supplementary Dataset 4
Genes (16): APC, ARID1A, ARID1B, ARID2, ASXL1, BAP1, CASP8, CDH1, KMT2C, MAP2K4, NCOR1, PTEN, SETD2, SMAD4, SMARCD1, TP53

Column: 41598_2017_7481_MOESM5_ESM.xlsx-Pancreatic_Cancers-Significantly_mutated_genes_PMID_26909576
Caption: whether our networks capture reported mutations from genome-wide studies in ovarian37, breast38, 39, and pancreatic**4**  Supplementary Dataset 4
Genes (104): ACVR1B, ACVR2A, AKAP9, ALKBH8, ARID1A, ARID2, ATF2, ATM, ATP2B1, ATP8B4, BCORL1, BMP2K, BRCA2, BRD8, C2CD3, CALD1, CAND2, CC2D2A, CDC42BPA, CDKN2A, CEP104, CFAP70, CPXM1, DISP2, DYNC2H1, EBF1, EP400, F8, FANCD2, FASN, FBLN2, FBXW7, FRY, GIGYF2, GOLGB1, HCFC1, HCK, HIVEP1, HSPG2, HUWE1, IGSF10, ITPR3, JAG1, KALRN, KANSL1, KDM6A, KIF20B, KMT2C, KRAS, LARP4, LYST, MACF1, MAP2K4, MAP2K7, MARK2, MAST4, MECOM, MYCBP2, MYO5A, NAV1, NBEA, NF2, NPHP3, NUP98, PATJ, PBRM1, PLXNB2, PRICKLE1, PRX, PTPRS, RBM10, RBM6, RNF43, SACS, SCAF1, SCAF11, SDK2, SEL1L, SETD2, SF3B1, SHROOM4, SIN3B, SLC8A1, SMAD3, SMAD4, SMARCA4, SPI1, SPTB, SRCIN1, STON2, TAF1, TGFBR1, TGFBR2, TLE4, TNIK, TNXB, TP53, TP53BP2, U2AF1, USP15, VPS13D, ZFP36L2, ZNF292, ZNF568

Column: 41598_2017_7481_MOESM5_ESM.xlsx-Pancreatic_Cancers-Frame_shift_deletions_in_Pancreatic_Cancers_PMID_26909576
Caption: whether our networks capture reported mutations from genome-wide studies in ovarian37, breast38, 39, and pancreatic**4**  Supplementary Dataset 4
Genes (634): ABCA13, ABCA6, ABLIM2, ACAD11, ACSM5, ACTA2, ACTN2, ACVR1B, ADAM15, ADCY1, ADCYAP1R1, AGAP3, AIM2, ALB, ALDH1A1, ALG10, ALKBH6, ALMS1, ANKRA2, ANKRD13A, ANKRD13B, ANKRD23, ANKRD62, ANKS1A, ANXA11, AOC2, AOPEP, AP5M1, APC, AQP10, AQP11, ARFGAP2, ARHGAP21, ARHGAP33, ARHGAP35, ARHGAP4, ARHGAP42, ARHGAP5, ARHGEF25, ARID1A, ARID3C, ARMC2, ARMCX2, ASCC3, ASPG, ASPM, ASTE1, ASTN1, ATF6, ATM, ATP10D, ATP5ME, ATP6V1C2, ATP8A2, ATXN1L, BAAT, BACH1, BAD, BBS7, BCAR1, BCAR3, BCKDK, BICRA, BICRAL, BIRC6, BOC, BRCA2, BRD10, BRME1, BTBD2, BZW2, CACHD1, CACNA1A, CACNA2D1, CADM3, CADM4, CALHM2, CAMLG, CARD11, CC2D2A, CCDC120, CCDC27, CCDC30, CCDC88A, CD84, CDC14B, CDC5L, CDC73, CDH23, CDKN2A, CEL, CELF4, CEMIP2, CENPC, CEP164, CEP76, CETN3, CIB1, CIC, CILP2, CLEC12A, CLPX, CMYA5, CNBD1, CNP, CNTLN, CNTRL, CNTROB, COL18A1, COL4A6, COL5A1, COX19, COX4I1, CRTC2, CSK, CSMD3, CSNK1D, CSNK1G2, CSTF2T, CTNND1, CTRB1, CTSF, CUX1, CXCR4, CYLC1, DAZAP1, DCAF17, DCBLD1, DCDC1, DCHS2, DCLRE1A, DDX3X, DDX50, DENR, DGCR2, DGCR8, DGKD, DGKI, DHX16, DHX9, DIAPH3, DISP2, DKC1, DKKL1, DMGDH, DNA2, DNAH11, DNAH2, DNAJB1, DNAJB13, DNAJC1, DNAJC16, DNAJC4, DOCK10, DOCK3, DOCK6, DPH5, DRC1, DSCAM, DST, DUSP8, DYNC1H1, DYNLT2B, E2F6, EDEM3, EDN3, EGF, EIF1AD, EIF3E, EIF3J, EIF5, EMILIN1, ENAH, ENG, EOMES, EP300, EPHA1, EPHA2, EPS8L2, ERC2, ERCC6L, ERICH4, ERVV-2, ESPNL, ESRRA, ESYT3, EYA4, EYS, FADS2, FAM13B, FAM3A, FAM47B, FAM47C, FAM8A1, FANCB, FASTK, FAT4, FBF1, FBLIM1, FBRS, FBXO10, FER, FERMT2, FHDC1, FIP1L1, FKBP15, FKBP3, FLT1, FN1, FOXA1, FOXA2, FOXM1, FOXP4, FREM1, FREY1, FRMD4A, FSIP2, FTCD, FURIN, FUT7, FZR1, GABRA3, GABRP, GAD2, GALE, GAMT, GAS1, GCSAML, GIMAP5, GIN1, GJA9, GLB1, GLT8D1, GLYR1, GM2A, GOLGA1, GPBP1, GPC2, GPR108, GPR146, GPR158, GREB1L, GRIN1, GRIP1, GSTM2, GSTZ1, GTPBP4, GUCY1A2, H1-8, H2BC3, HCFC2, HECA, HGF, HMCN1, HPS3, HRH1, HS3ST1, HSDL1, HSPA4, HTR3B, HYOU1, IBTK, IFT52, IGF2, IGF2BP1, IGSF8, INKA2, INPP4B, IQGAP3, IRAK2, IRF6, ITGA9, ITPR1, JAK1, JAKMIP3, JARID2, KALRN, KANSL1, KCNB2, KCNC3, KCNQ2, KCTD3, KDF1, KDM6A, KIAA1549, KIAA1614, KIF20A, KIF20B, KIF22, KLF5, KLHL14, KLHL31, KLRF2, KRTAP10-3, KRTCAP3, KSR1, LAMB2, LAT, LATS1, LATS2, LCORL, LDLR, LDLRAP1, LENG1, LENG8, LMAN1L, LMNB1, LMOD2, LRBA, LRP1B, LRP3, LRP4, LRRC17, LRRIQ1, LRRN4, LYPD6B, LYPLA2, MACC1, MACF1, MAGEA11, MAGED1, MAGEL2, MAMDC2, MAMDC4, MAN1A2, MAP1S, MAP2, MAP2K4, MAP7D1, MARCKS, MATN3, MAZ, MBD6, MBOAT1, MCTP2, MED10, MEIOC, MEP1A, METTL5, MICAL3, MIDN, MOCS2, MORC3, MORF4L2, MOSPD2, MRPS25, MST1, MT-CO1, MT-ND2, MTCL3, MTUS1, MUC19, MUC4, MVP, MYCBP2, MYH10, NAF1, NAMPT, NAXE, NBAS, NBEA, NBEAL2, NBL1, NCAPH, NCOA3, NEB, NFIC, NFKB2, NHLRC2, NHSL1, NID2, NIPA2, NKAIN2, NMT1, NMUR2, NOP14, NPEPPS, NPLOC4, NR2C2, NSMF, NT5DC1, NUP58, OR12D2, OR52E2, OR56B1, OR5AP2, OR5D16, OR5D18, OR7E24, OR8K3, ORAI3, ORC2, OSBPL2, OTOG, PABPC4L, PADI3, PALB2, PAQR6, PAX3, PCBP2, PCCB, PCDHA3, PCDHA4, PCDHGA6, PCDHGA9, PCDHGC3, PCF11, PCNX1, PCNX3, PDE3B, PEAK3, PFKP, PGK1, PHF20L1, PIGA, PIGW, PITPNM3, PITX3, PIWIL3, PKHD1, PKMYT1, PKN1, PKN2, PLCE1, PLCG2, PLEKHA5, PLEKHG5, PLEKHH1, PLIN4, PLSCR2, PLXNA3, PNLIPRP1, PNLIPRP2, PNPLA2, PNPLA7, POGZ, POLE, POLQ, POLR1D, POLR3B, PPARG, PPARGC1A, PPFIA2, PPOX, PPP1R12A, PPP1R18, PPP1R3A, PPP2R2B, PRCC, PRDM2, PRKAB2, PRKG1, PRODH2, PRRG4, PRSS1, PSD3, PSPC1, PTBP3, PTPN22, PTPRT, PWP1, RAD9B, RANBP2, RAPGEF2, REC8, REEP1, REM2, RET, REV3L, RFK, RGL3, RGS2, RIMS1, RMND1, RND1, RNF128, RNF168, RNF213, RNF43, ROR1, RPS2, RPS6KC1, RTN3, RUFY2, RWDD2B, RYR2, SACS, SAR1A, SBF2, SCAF1, SCAF11, SCAF4, SCN8A, SCYL2, SEL1L, SEMA3F, SEMA6D, SETBP1, SETD2, SHCBP1, SHCBP1L, SHPRH, SHROOM4, SIMC1, SKIDA1, SLC17A6, SLC24A2, SLC25A18, SLC25A21, SLC25A53, SLC44A5, SLC6A15, SLC9C2, SLCO2B1, SLFN14, SMAD4, SMS, SNX5, SOX11, SPCS1, SPEG, SPEN, SPINK7, SPIRE2, SREK1, SRGAP1, SRRM2, SSH3, STYX, SULT1A1, SUZ12, SVEP1, SYK, SYNE1, SYNE2, SYT13, SYTL2, TACC2, TAF4, TAS1R1, TAS2R46, TBC1D23, TBCD, TDRD1, TEAD4, TECTA, TENM3, TENT4A, TFAP2E, TG, TGFBR2, TGM7, THAP11, THBS4, THOC2, THSD7B, THYN1, TLCD3B, TMEM100, TMEM101, TMEM178B, TMEM181, TMEM38A, TMEM52B, TMPRSS11D, TNRC6C, TNS2, TOP2B, TOPORS, TOR2A, TP53, TP53BP2, TP53RK, TP53TG5, TRAM1L1, TRIM25, TRIM5, TRIM8, TRPM6, TSHZ2, TSPAN18, TTC3, TTN, TUBD1, UBE2K, UBE2T, UGT2B4, UNC13C, UNC5B, UNKL, URB2, USP14, USP15, USP8, VASH2, VEPH1, VPS35, VSIR, WDFY4, WDR90, WNK2, WNT16, XIAP, XIRP2, XKR9, XPR1, YJU2B, YKT6, ZBTB14, ZBTB26, ZCCHC4, ZDHHC8, ZFHX2, ZFP36L2, ZKSCAN4, ZMIZ2, ZNF132, ZNF248, ZNF275, ZNF292, ZNF366, ZNF420, ZNF451, ZNF532, ZNF536, ZNF570, ZNF594, ZNF658, ZNF699, ZNF703, ZNF710, ZNF721, ZNF799, ZNRF3

Column: 41598_2017_7481_MOESM5_ESM.xlsx-Pancreatic_Cancers-Frame_shift_insertions_in_Pancreatic_Cancers_PMID_26909576
Caption: whether our networks capture reported mutations from genome-wide studies in ovarian37, breast38, 39, and pancreatic**4**  Supplementary Dataset 4
Genes (247): ABCA10, ABCA6, ACVR2A, ADCY2, ADGRL4, AHNAK, AKAP9, ALOX12, ALS2CL, ANKRD26, ARID1A, ARID2, ASXL2, ATAD5, ATG14, ATP2B1, ATPSCKMT, ATXN2L, BET1, BMPR1B, BPTF, BRAF, BRCA2, BRSK1, BTN3A3, C17orf78, CAND1, CCDC160, CCDC39, CCDC66, CCNQ, CDKN2A, CELSR3, CEMIP2, CFAP43, CGRRF1, CIC, CLDN18, CLPTM1L, CMTR2, CNKSR2, CNOT3, COG2, COL1A2, COL4A2, CR1, CTNND1, DHX15, DISP2, DLC1, DNAH10, DRC8, DROSHA, DUOX2, DYNC1I1, EARS2, EEF1G, EFCAB13, EFCAB6, EIF3L, EIF5B, ELF3, ENC1, EP300, ERICH3, FADS2, FAM110B, FAM217A, FANCM, FASLG, FKRP, FMO5, FOXD4, FZD1, GABRG1, GDF2, GDI1, GEN1, GPATCH8, GPR22, GPR37, H3-3B, HAPSTR1, HERPUD2, HIVEP1, HMCN2, HNF1B, HNRNPR, HNRNPU, HP, HPS6, HSPB7, HTT, IBSP, IGSF9B, IL17D, IL18, IL7, INTS12, ITGA4, JAG1, JSRP1, KCNH2, KCNK10, KCNT2, KDF1, KDM1A, KDM3B, KDM6A, KMT2C, KRTAP10-6, KYNU, LENG8, LGMN, LMOD2, LRRC66, LTBP4, LY6G5B, MANF, MARK2, MBNL2, MCOLN2, MECOM, MEPCE, METTL26, MGAT2, MORC4, MRPS30, MRPS34, MSH3, MT-CO2, MT-CO3, MTCL1, MTFR1L, MTHFD2, MTIF2, MXRA5, NBN, NCAM1, NDUFS1, NEBL, NHLRC2, NMRK1, NPHP1, NPHP3, NPRL3, OIT3, PAK2, PAPSS1, PARD6B, PBRM1, PCDHB6, PET117, PGR, PHF20, PIK3C3, PIM3, PKD1L1, PLXNA2, PMEPA1, PNLIP, POLR2A, POLRMT, POSTN, POU2F2, PPP3CB, PRRC2A, PTCD3, PTCHD3, PTCHD4, PYM1, RB1, RBM10, RHOA, RNF43, ROR1, RPRD2, RTEL1, SARDH, SCN3A, SCRN3, SDK2, SEC16A, SEC63, SENP5, SERTAD1, SETX, SF3B1, SLC12A9, SLC28A1, SLC39A5, SLC4A4, SLCO1A2, SLFN14, SLITRK3, SMAD4, SMARCA1, SOCS2, SPHKAP, SPOPL, SPRTN, SPTBN5, SRCIN1, STAU2, STRADB, TAOK1, TEX13A, TGFBR1, TIGAR, TJP1, TNIK, TNXB, TOX2, TP53, TRANK1, TRAPPC10, TRIOBP, TRMO, TTC7B, TTN, UCKL1, UNC79, USP15, USP19, USP40, USP43, VPS39, VRK2, WAS, XRCC3, XRN1, XRRA1, YWHAZ, ZACN, ZBED11, ZCCHC12, ZFP36, ZFP36L2, ZFYVE19, ZKSCAN7, ZNF292, ZNF451, ZNF462, ZNF577, ZNF626, ZNF644, ZNF7
